Paper: PMC13715425
Gene lists read by software from the paper's tables and supplementary files (Rummagene). Names were converted to human gene symbols, whatever the organism studied; row order is not kept.

Column: mmc1.docx-5-Gene_symbol
Genes (5): ACSL4 GPX4 ICAM1 IL10 IL6
